Source: Rummagene, which extracts columns of genes from supplementary tables. Genes are given as human symbols even where the study used another organism, and not in the table's order.

Genes (19): CARMIL2, HYOU1, CTLA4, TOM1, CYBB, BACH2, IL2RG, PSMB10, SASH3, IKZF2, LIG1, AIRE, STAT1, PAK2, ADA2, JAK1, WAS, BTK, STAT3
Column: v1.xml--Affected_gene

Paper: PMC13696951
